Paper: PMC3823124
Source: Rummagene, which extracts columns of genes from supplementary tables. Genes are given as human symbols even where the study used another organism, and not in the table's order.

Column: jcmm0014-0922.pdf-2-Gene_name
Genes (8): GAPDH LPL MAPK8 MAP2K1 PPARA MAPK1 MAPK3 FABP4
